Source: Rummagene, which extracts columns of genes from supplementary tables. Genes are given as human symbols even where the study used another organism, and not in the table's order.

Genes (7): HNF1B, CEL, HNF4A, ABCC8, PDX1, HNF1A, KCNJ11
Column: IJEM-28-480.nxml-Table_S4-Gene

Genes (5): HNF1B, ABCC8, CEL, KCNJ11, HNF1A
Column: IJEM-28-480.nxml-Table_2-Gene

Genes (8): SMCO4, NUTF2, APP, PAEP, IGFBP1, SCN8A, SCN10A, SCN11A
Column: IJEM-28-480_Suppl1.pdf-1-Unnamed_0

Paper: PMC11642506
